Paper: PMC10322837
Gene lists read by software from the paper's tables and supplementary files (Rummagene). Names were converted to human gene symbols, whatever the organism studied; row order is not kept.

Column: 41467_2023_39591_MOESM4_ESM.xlsx-Data_S1-Unnamed_1
Caption: genetically engineered mouse model of lung cancer driven by the activation of the Kras G**1**  Supplementary Data 1-12
Genes (59): ABL1, AKT1, APPL1, ARHGAP26, ARHGDIA, ARHGEF1, CHUK, DVL2, FAF2, HIGD2B, IKBKB, IPO7, MAB21L2, MAP3K3, MAP3K6, MAPK1, MINK1, MYO9A, NFATC2IP, NSFL1C, NUP205, OAS2, PDCD2, PTK2, RAB13, RAB14, RAB25, RAB27A, RAB3D, RAB8A, RAD23A, RADIL, RALGDS, RAPGEF4, RASA1, RASSF8, RGL3, RGS12, RHOG, RHOT1, RPS6KA5, RRAS2, SLC20A2, SLC25A34, SQSTM1, TBC1D4, TBCB, TBCE, TBCEL, TBK1, TLN1, TP53, UBL4B, UBQLN2, UHRF1, UHRF2, VAV3, YWHAH, ZBTB8B

Column: 41467_2023_39591_MOESM4_ESM.xlsx-Data_S2-Unnamed_1
Caption: genetically engineered mouse model of lung cancer driven by the activation of the Kras G**1**  Supplementary Data 1-12
Genes (57): AP2B1, ATP2A2, CSE1L, FANCI, FKBP8, FNTA, HAX1, HNRNPF, HSD17B12, IRS4, MAD2L1, MAN1B1, MAP4K4, MLST8, MON2, NME2, NOP58, NUP188, NUP205, OGFR, PCNA, PDCD11, PDCD2, PFKP, PGAM5, PGGT1B, PIK3R2, PKP1, POF1B, PRKDC, RAD21, RAP1A, RAP1GDS1, RASL10A, RGL2, RPN1, RRP1, SAAL1, SDF4, SEC61B, SFPQ, SLC25A13, SLC25A5, SMC1A, SSRP1, STRAP, STX8, SUPT5H, TBK1, TIMM44, TP53, TRIM32, UBR4, USP11, WDR6, XPO1, XPOT

Column: 41467_2023_39591_MOESM4_ESM.xlsx-Data_S8-Supplementary_Data_8_TSGs_significantly_hypomethylated_in_UHRF1-depleted_cells_siUHRF1_compared_to_control_cells_siNeg
Caption: genetically engineered mouse model of lung cancer driven by the activation of the Kras G**1**  Supplementary Data 1-12
Genes (511): ABCG2, ABI2, ADAMTS8, ADAMTS9, ADARB1, ADPRH, AGTR1, AHNAK, AIF1, AJAP1, AKAP12, AKR1B1, AKT1, ALDH1A2, ALOX15, ALOX15B, ALPL, ANXA1, APC, ARB2A, ARG1, ARHGAP29, ARHGEF12, ARL11, ARL6IP5, ARMC5, ATF3, AXIN2, AZGP1, BCL6B, BHLHE41, BMAL1, BMP2, BMP4, BMPR1A, BMPR2, BNIP3L, BTG2, BTG3, BTG4, BTK, CABLES1, CACNA2D3, CADM1, CADM2, CADM3, CAMK2N1, CAPG, CASP5, CAT, CAV1, CAVIN3, CBFA2T3, CBL, CCN2, CCNDBP1, CD4, CD44, CD82, CDH13, CDH4, CDH5, CDK6, CDKN1A, CDKN1B, CDKN1C, CDO1, CEBPA, CEBPD, CFTR, CHD5, CHST10, CITED2, CLDN23, CLU, CMTM5, CNDP2, CNN1, COPS2, CREM, CRIPTO, CSMD1, CSRNP1, CST5, CST6, CTDSPL, CTNNBIP1, CTNND1, CUX1, CXCL12, CXCR2, CYB5A, CYGB, CYLD, DAB2, DAB2IP, DACH1, DAPK1, DAPK2, DAPK3, DCC, DCDC2, DCN, DCUN1D3, DDB2, DDR2, DDX3X, DICER1, DIRAS3, DKK3, DLC1, DLEC1, DLG1, DMBT1, DMD, DNAI7, DNAJB1, DNAJB4, DOK1, DOK2, DOK3, DUSP1, DUSP22, DUSP26, DUSP6, EAF1, EBF3, ECRG4, EDA2R, EDNRB, EEF1A1, EGR1, EGR2, EHD3, ELOA, EMP1, EMP2, EPAS1, EPB41L3, EPHA2, EPHA3, EPHB6, ERBB4, ERF, ETS2, EXT1, EXTL2, EYA4, EZH1, FABP3, FAS, FAT4, FBLN1, FBP1, FBXL13, FBXO25, FHL1, FLCN, FLNA, FLT3, FOXA2, FOXO1, FOXO3, FOXO4, FOXP1, FYRD1, G0S2, GABARAP, GAS1, GATA5, GBP1, GJA1, GKN2, GLI1, GNMT, GPC3, GPC5, GPRC5A, GPX3, GRIN2A, GSK3B, GSN, GSTT1, HACE1, HBP1, HCAR2, HECA, HEPACAM, HIC1, HIPK2, HIVEP1, HIVEP3, HOMER2, HOPX, HPGD, HSPB7, IFT88, IGF1, IGF2R, IGFALS, IGFBP4, IGFBP7, IKZF1, ILK, ING3, ING4, ING5, IQGAP2, IRAG1, IRAG2, IRF1, IRF5, IRF8, IRX1, ITGA5, ITGA7, JDP2, KANK1, KAT5, KCNRG, KL, KLF10, KLF4, KLF5, KLF6, KLK10, L3MBTL4, LAT2, LATS1, LATS2, LEFTY1, LEFTY2, LHX6, LIFR, LIMA1, LIMD1, LITAF, LRIG1, LRRC3B, LRRC4, LSAMP, LXN, MADD, MAL, MAP2K4, MAP3K4, MAP3K8, MAPK10, MARVELD1, MCC, MCPH1, MFSD2A, MIA2, MINDY3, MLH1, MME, MOB1B, MT1M, MT2A, MTSS1, MTUS1, MXI1, MYH9, MYO1A, NAPEPLD, NCOA4, NDN, NDRG2, NDRG4, NEDD4, NEDD4L, NFATC1, NFATC2, NFKB1, NGFR, NKX2-8, NKX3-1, NNAT, NOP53, NOTCH1, NR0B2, NR2C2, NR4A1, NR4A3, NRCAM, NRF1, NTRK3, NUAK1, NUMB, NUPR1, OSCP1, PACRG, PAFAH1B1, PAIP2, PAX6, PBRM1, PCDH10, PCDH17, PCDH9, PCDHGC3, PDCD4, PDS5B, PDSS2, PEA15, PEBP1, PEG3, PER2, PF4, PGR, PHC3, PHLPP2, PIAS1, PIN1, PKD1, PLA2G2A, PLA2R1, PLAAT2, PLAAT3, PLAAT4, PLAGL1, PLCD1, PLCE1, PLEKHO1, PLK2, PLXNC1, PPARG, PPM1A, PPM1L, PPP1R1B, PPP2CB, PPP2R5C, PPP3CC, PRDM11, PRDM2, PRDM5, PRICKLE1, PRKAR1A, PRKCB, PRKCD, PRKCE, PRKN, PRODH, PTCH1, PTEN, PTGDR, PTPN1, PTPN11, PTPN12, PTPN13, PTPN6, PTPRC, PTPRD, PTPRJ, PTPRK, PTPRT, PYCARD, PYHIN1, RAB7A, RAP1A, RARB, RASAL2, RASL10A, RASL11A, RASSF1, RASSF2, RASSF3, RASSF5, RASSF8, RB1, RB1CC1, RBL2, RBMS3, RBP1, RCHY1, RECK, RHOA, RHOB, RHOBTB2, RNASEL, RND3, RNF111, RNF180, RNF8, RNH1, ROBO1, RPS6KA2, RTN4, RUNX3, SALL2, SAMD9L, SASH1, SCGB3A1, SCUBE2, SDHD, SELENBP1, SEMA3B, SEMA3F, SEPTIN4, SERPINI2, SETD2, SFRP1, SFRP5, SGMS1, SH2B3, SH3GLB1, SHISA3, SHPRH, SIK1, SIRT1, SIRT2, SLC5A8, SLIT2, SMAD2, SMAD4, SMARCA2, SMYD4, SOCS3, SOD2, SOX7, SP100, SPARC, SPARCL1, SPI1, SPOP, SPRY2, SPRY4, SPTBN1, SRGAP3, SRPX, SSBP2, ST7, STARD13, STAT3, STAT5A, STK10, STK11, SYK, SYNM, SYNPO2, TAGLN, TANK, TBX5, TCEAL7, TCF4, TCF7L2, TES, TET2, TGFB1, TGFBR2, TGFBR3, TGM3, THBD, THBS1, THRA, THRB, THSD1, TIMP3, TIPE2, TMEFF2, TMEM127, TNFAIP3, TNFSF12, TOM1L2, TOPORS, TP53BP2, TP53INP1, TP63, TRIM13, TRIM3, TRIM35, TSC1, TSC22D1, TSLP, TSPAN13, TSPAN32, TSSC4, TUSC1, TWIST2, TXNIP, UIMC1, UNC5B, UNC5C, UNC5D, USP12, USP33, UVRAG, VIM, VPS53, VSNL1, VWA5A, WDR48, WFDC1, WIF1, WNT11, WNT5A, WNT7A, WWOX, XAF1, YAP1, ZBTB16, ZBTB4, ZBTB7C, ZC3H10, ZDHHC2, ZFHX3, ZHX2, ZMYND10, ZMYND11, ZNF185, ZNF366, ZYX

Column: 41467_2023_39591_MOESM4_ESM.xlsx-Data_S9-Supplementary_Data_9_CRISPR_library_for_the_minipool_TSG_screen; 41467_2023_39591_MOESM4_ESM.xlsx-Data_S10-Supplementary_Data_10_Results_of_the_minipool_CRISPR_screen_in_A549_cells
Caption: genetically engineered mouse model of lung cancer driven by the activation of the Kras G**1**  Supplementary Data 1-12
Genes (92): ADARB1, ALOX15, ARID1A, AURKB, AXIN2, BMP4, BMPR1A, BMPR2, BNIP3L, BTG3, CACNA2D3, CAD, CBL, CD44, CD82, CDH13, CDK12, CEBPA, CENPI, CHST10, CLDN23, CREM, CSRNP1, CST6, CTDSPL, CUX1, DLC1, DLG1, DNMT1, DPH1, DPH2, DUSP22, EMP2, EPB41L3, EPHA3, FBXL13, FHL1, FLNA, G0S2, GABARAP, GAS1, HBP1, HIPK2, HOMER2, LIMD1, LRIG1, MAP2K4, MAP3K4, MARVELD1, MCC, MXI1, NCOA4, NDRG4, NR4A1, NR4A3, PAFAH1B1, PBRM1, PCDHGC3, PDSS2, PIAS1, PIN1, PLEKHO1, PLK1, PPM1A, PPP2R5C, PRKCB, PTEN, PTPRD, RASSF8, RECK, RNF111, RPS6KA2, SEL1L, SPOP, SRGAP3, ST7, SYVN1, TCF4, TET2, TGFB1, TGFBR2, THRA, TMEM127, TSC1, TSC22D1, TWIST2, UHRF1, UVRAG, WNT7A, XAF1, ZDHHC2, ZNF185

Column: 41467_2023_39591_MOESM4_ESM.xlsx-Data_S11-Unnamed_4
Caption: genetically engineered mouse model of lung cancer driven by the activation of the Kras G**1**  Supplementary Data 1-12
Genes (517): ABCG2, ABI2, ADAMTS8, ADAMTS9, ADARB1, ADPRH, AGTR1, AHNAK, AHR, AIF1, AJAP1, AKAP12, AKR1B1, AKT1, ALDH1A2, ALOX15, ALOX15B, ALPL, ANXA1, APC, ARB2A, ARG1, ARHGAP29, ARHGEF12, ARL11, ARL6IP5, ARMC5, ATF3, AXIN2, AZGP1, BCL6B, BEX2, BHLHE41, BMAL1, BMP2, BMP4, BMPR1A, BMPR2, BNIP3L, BTG2, BTG3, BTG4, BTK, CABLES1, CACNA2D3, CADM1, CADM2, CADM3, CAMK2N1, CAPG, CASP5, CAT, CAV1, CAVIN3, CBFA2T3, CBL, CCN2, CCNDBP1, CD4, CD44, CD82, CDH13, CDH4, CDH5, CDK6, CDKN1A, CDKN1B, CDKN1C, CDKN2B, CDO1, CEBPA, CEBPD, CFTR, CHD5, CHST10, CITED2, CLDN23, CLU, CMTM5, CNDP2, CNN1, COPS2, CREM, CRIPTO, CSMD1, CSRNP1, CST5, CST6, CTDSPL, CTNNBIP1, CTNND1, CUX1, CXCL12, CXCR2, CYB5A, CYGB, CYLD, DAB2, DAB2IP, DACH1, DAPK1, DAPK2, DAPK3, DCC, DCDC2, DCN, DCUN1D3, DDB2, DDR2, DDX3X, DICER1, DIRAS3, DKK3, DLC1, DLEC1, DLG1, DMBT1, DMD, DNAI7, DNAJB1, DNAJB4, DOK1, DOK2, DOK3, DUSP1, DUSP22, DUSP26, DUSP6, EAF1, EBF3, ECRG4, EDA2R, EDNRB, EEF1A1, EGR1, EGR2, EHD3, ELOA, EMP1, EMP2, EPAS1, EPB41L3, EPHA2, EPHA3, EPHB6, ERBB4, ERF, ETS2, EXT1, EXTL2, EYA4, EZH1, FABP3, FAS, FAT4, FBLN1, FBP1, FBXL13, FBXO25, FHL1, FLCN, FLNA, FLT3, FOXA2, FOXO1, FOXO3, FOXO4, FOXP1, FYRD1, G0S2, GABARAP, GADD45B, GAS1, GATA5, GBP1, GJA1, GKN2, GLI1, GLIPR1, GNMT, GPC3, GPC5, GPRC5A, GPX3, GRIN2A, GSK3B, GSN, GSTT1, HACE1, HBP1, HECA, HIC1, HIPK2, HIVEP1, HIVEP3, HOMER2, HOPX, HPGD, HSPB7, ID4, IFT88, IGF1, IGF2R, IGFALS, IGFBP4, IGFBP7, IKZF1, ILK, ING3, ING4, ING5, IQGAP2, IRAG1, IRAG2, IRF1, IRF5, IRF8, IRX1, ITGA5, ITGA7, JDP2, KANK1, KAT5, KCNRG, KL, KLF10, KLF4, KLF5, KLF6, KLK10, L3MBTL4, LAT2, LATS1, LATS2, LEFTY1, LEFTY2, LHX6, LIFR, LIMA1, LIMD1, LITAF, LRIG1, LRRC3B, LRRC4, LSAMP, LXN, MADD, MAL, MAP2K4, MAP3K4, MAP3K8, MAPK10, MARVELD1, MCC, MCPH1, MFSD2A, MIA2, MINDY3, MLH1, MME, MT1M, MT2A, MTSS1, MTUS1, MXI1, MYH9, MYO1A, NAPEPLD, NCOA4, NDN, NDRG2, NDRG4, NEDD4, NEDD4L, NFATC1, NFATC2, NFKB1, NGFR, NKX2-8, NKX3-1, NNAT, NOP53, NOTCH1, NR0B2, NR2C2, NR4A1, NR4A3, NRCAM, NRF1, NTRK3, NUAK1, NUMB, NUPR1, OSCP1, PACRG, PAFAH1B1, PAIP2, PAX6, PBRM1, PCDH10, PCDH17, PCDH9, PCDHGC3, PDCD4, PDS5B, PDSS2, PEA15, PEBP1, PEG3, PER2, PF4, PGR, PHC3, PHLPP2, PIAS1, PIN1, PKD1, PLA2G2A, PLA2R1, PLAAT2, PLAAT3, PLAAT4, PLAGL1, PLCD1, PLCE1, PLEKHO1, PLK2, PLXNC1, PPARG, PPM1A, PPM1L, PPP1R1B, PPP2CB, PPP2R5C, PPP3CC, PRDM11, PRDM2, PRDM5, PRICKLE1, PRKAR1A, PRKCB, PRKCD, PRKCE, PRKN, PRODH, PTCH1, PTEN, PTGDR, PTPN1, PTPN11, PTPN12, PTPN13, PTPN6, PTPRC, PTPRD, PTPRJ, PTPRK, PTPRT, PYCARD, PYHIN1, RAB7A, RAP1A, RARB, RASAL2, RASL10A, RASL11A, RASSF1, RASSF2, RASSF3, RASSF5, RASSF8, RB1, RB1CC1, RBL2, RBMS3, RBP1, RCHY1, RECK, RHOA, RHOB, RHOBTB2, RNASEL, RND3, RNF111, RNF180, RNF8, RNH1, ROBO1, RPS6KA2, RTN4, RUNX3, SALL2, SAMD9L, SASH1, SCGB3A1, SCUBE2, SDHD, SELENBP1, SEMA3B, SEMA3F, SEPTIN4, SERPINI2, SETD2, SFRP1, SFRP5, SGMS1, SH2B3, SH3GLB1, SHISA3, SHPRH, SIK1, SIRT1, SIRT2, SLC5A8, SLIT2, SMAD2, SMAD4, SMARCA2, SMYD4, SOCS3, SOD2, SOX7, SP100, SPARC, SPARCL1, SPI1, SPOP, SPRY2, SPRY4, SPTBN1, SRGAP3, SRPX, SSBP2, ST13, ST7, STARD13, STAT3, STAT5A, STK10, STK11, SYK, SYNM, SYNPO2, TAGLN, TANK, TBX5, TCEAL7, TCF4, TCF7L2, TES, TET2, TGFB1, TGFBR2, TGFBR3, TGM3, THBD, THBS1, THRA, THRB, THSD1, TIMP3, TIPE2, TMEFF2, TMEM127, TNFAIP3, TNFSF12, TOM1L2, TOPORS, TP53BP2, TP53INP1, TP63, TRIM13, TRIM3, TRIM35, TSC1, TSC22D1, TSLP, TSPAN13, TSPAN32, TSSC4, TUSC1, TWIST2, TXNIP, UIMC1, UNC5B, UNC5C, UNC5D, USP12, USP33, UVRAG, VIM, VPS53, VSNL1, VWA5A, WDR48, WFDC1, WIF1, WNT11, WNT5A, WNT7A, WWOX, XAF1, YAP1, ZBTB16, ZBTB4, ZBTB7C, ZC3H10, ZDHHC2, ZFHX3, ZFP36, ZFP36L2, ZHX2, ZMYND10, ZMYND11, ZNF185, ZNF366, ZYX
